Paper: PMC10626194
Gene lists read by software from the paper's tables and supplementary files (Rummagene). Names were converted to human gene symbols, whatever the organism studied; row order is not kept.

Column: JEM_20230279_TableS3.xlsx-Quiescent_pre-LSC_vs_human_HSC-Unnamed_1
Genes (207): ADAM8 AFF3 ALKBH5 AMPD2 ANKRD28 AREG ARGLU1 ARHGAP4 ARHGEF17 ARHGEF2 ARRDC2 ATG16L2 BAG3 BAZ2A BCL3 BSDC1 BTG2 CBX4 CCNL1 CD55 CEMIP2 CHMP1B CHPF2 CLEC14A CNST COL6A2 CREBRF CRELD1 CRIM1 CRTC2 CSF3R CSNK1D CSNK1E CSRNP1 CYLD CYTH1 CYTIP DDIT3 DDIT4 DENND5A EEF2 ELF1 ENGASE FAM117A FAM53C FBLN5 FCMR FOSL2 FOXO1 FOXO3 FTH1 FURIN GAB2 GABARAPL1 GADD45A GBP4 GNA15 GRAMD1A GRK2 GSAP GTPBP1 HDAC5 HELB HIF1A HNRNPA0 ID2 IER2 IGF2BP2 IRAK3 IRF1 IRGQ JAK3 JARID2 JUN JUNB JUND JUP KBTBD8 KLF10 KLF2 KLF3 KLF7 KLHL24 LAPTM4A LEMD3 LENG8 LMO2 LRCH1 LTBP3 MAFF MAP3K11 MAP3K3 MAP3K8 MBOAT7 MDK MEF2D MEGF6 MEIS1 MEX3C MIDN MKNK2 MLLT3 MLXIP MSL2 MTMR10 MTRF1L MXD1 MYADM NAMPT NDUFV2 NECAP1 NFIA NFIL3 NFKB1 NFKB2 NFKBIA NFKBIZ NOP53 NR4A1 OSER1 OTUD1 PAN3 PARP10 PBXIP1 PDE4D PDZD2 PELI1 PER1 PGGHG PHF1 PHF12 PIK3IP1 PIM3 PNRC1 PPARD PPP1R16B PRAM1 PRKCH R3HDM4 RAB21 RANBP2 RASSF1 RBBP6 RBM38 RBM39 RELB RILPL2 RIOK3 RIPK2 RNF10 RNF103 RNF40 RUNX1 SAMD4B SAT1 SDE2 SEC14L1 SELL SEMA4C SEMA6A SERTAD2 SETD7 SH3RF1 SIAH2 SIK3 SLC25A27 SLC25A28 SMARCA2 SMIM3 SMOX SNX9 SOX4 SRGN ST3GAL1 STK17B STX16 SUN2 TACC1 TAMALIN TAPBP TAPT1 TCF4 TFPI THEMIS2 TMEM140 TNFAIP3 TSC2 TSC22D2 TSC22D3 TSPYL2 UBALD2 UBE2H UBE2J1 USP22 VAMP2 VPS37B VSIR YBX3 YPEL4 YPEL5 ZBTB10 ZBTB21 ZC3H12A ZC3HAV1 ZFAND5 ZFP36 ZFP36L2

Column: JEM_20230279_TableS4.xlsx-DiffTF_TF_scoring-TF; JEM_20230279_TableS4.xlsx-Diff_TF_classification-TF
Genes (511): ALX3 ARNT ARNT2 ATF2 ATF3 ATF4 ATF6 ATF7 ATOH7 BACH1 BARHL1 BARHL2 BARX1 BARX2 BATF BATF3 BCL6 BCL6B BHLHE23 BHLHE40 BHLHE41 BSX CDX1 CDX2 CDX4 CEBPA CEBPB CEBPD CEBPE CENPB CLOCK CREB1 CREB3 CREB3L1 CREM CTCF CTCFL CUX1 CUX2 DBP DLX5 DLX6 DMRT3 DMRTA2 DMRTC2 DRGX E2F1 E2F2 E2F3 E2F4 E2F6 E2F7 E2F8 EBF1 EBF3 EGR1 EGR2 EGR3 EGR4 EHF ELF1 ELF2 ELF3 ELF4 ELF5 ELK1 ELK3 ELK4 EMX1 EMX2 EN1 EN2 EOMES ERF ERG ESR1 ESR2 ESRRA ESRRB ESX1 ETS1 ETS2 ETV1 ETV2 ETV3 ETV4 ETV5 ETV6 EVX1 EVX2 FERD3L FEV FIGLA FLI1 FOS FOSL1 FOSL2 FOXA1 FOXA2 FOXA3 FOXB1 FOXC1 FOXC2 FOXD1 FOXD2 FOXE1 FOXF2 FOXG1 FOXH1 FOXI1 FOXK1 FOXK2 FOXL1 FOXN3 FOXO3 FOXO4 FOXO6 FOXP1 FOXP2 FOXP3 GABPA GATA1 GATA2 GATA3 GATA4 GATA5 GATA6 GBX1 GBX2 GCM1 GCM2 GFI1 GLI2 GLI3 GLIS1 GLIS2 GLIS3 GMEB2 GRHL1 GRHL2 GSC GSC2 GSX1 GSX2 HAND2 HES1 HES2 HES5 HES6 HES7 HESX1 HEY1 HEY2 HIC2 HIF1A HINFP HLF HLTF HMBOX1 HNF1A HNF1B HNF4G HOXA1 HOXA10 HOXA13 HOXA2 HOXA4 HOXA5 HOXA6 HOXA7 HOXA9 HOXB13 HOXB2 HOXB3 HOXB4 HOXB5 HOXB6 HOXB7 HOXB8 HOXB9 HOXC10 HOXC11 HOXC12 HOXC13 HOXC4 HOXC8 HOXC9 HOXD10 HOXD11 HOXD12 HOXD13 HOXD3 HOXD4 HOXD8 HOXD9 HSF1 HSF2 HSF4 IKZF1 INSM1 IRF1 IRF2 IRF3 IRF4 IRF5 IRF6 IRF7 IRF8 IRF9 ISL2 ISX KLF10 KLF11 KLF13 KLF14 KLF15 KLF16 KLF17 KLF2 KLF3 KLF4 KLF5 KLF6 KLF9 LBX1 LBX2 LEF1 LHX1 LHX2 LHX5 LHX6 LHX9 LIN54 LMX1A LMX1B MAF MAFA MAFF MAFG MAFK MAX MAZ MEF2A MEF2B MEF2C MEF2D MEIS3 MEOX1 MEOX2 MGA MITF MIXL1 MLX MLXIPL MNT MNX1 MSANTD3 MSC MSGN1 MSX1 MSX2 MTF1 MXI1 MYB MYBL1 MYBL2 MYC MYCN MYF5 MYF6 MYOD1 MYOG NEUROD1 NEUROD2 NEUROG1 NFAT5 NFATC1 NFATC2 NFATC3 NFATC4 NFE2 NFE2L1 NFIA NFIB NFIL3 NFKB1 NFKB2 NFYA NFYB NFYC NHLH1 NHLH2 NKX2-2 NKX2-3 NKX2-5 NKX2-8 NKX6-1 NKX6-2 NKX6-3 NOTO NR1D1 NR1D2 NR1H4 NR1I2 NR1I3 NR2C1 NR2F2 NR3C1 NR3C2 NR4A1 NR4A2 NR5A1 NR6A1 NRF1 NRL OLIG1 OLIG2 OLIG3 ONECUT1 ONECUT2 ONECUT3 OSR1 OSR2 OTX1 OTX2 OVOL1 OVOL2 PAX1 PAX4 PAX5 PAX6 PAX7 PAX9 PBX1 PBX2 PBX3 PDX1 PHOX2A PHOX2B PITX1 PITX2 PITX3 PKNOX1 PKNOX2 PLAG1 PLAGL2 POU1F1 POU2F1 POU2F2 POU2F3 POU3F1 POU3F2 POU3F3 POU3F4 POU4F1 POU4F2 POU4F3 POU5F1 POU6F2 PPARD PPARG PRDM1 PRDM4 PROP1 PROX1 PRRX1 PRRX2 RAX RBPJ REL RELA RELB REST RFX1 RFX2 RFX3 RFX4 RFX5 RFX7 RHOXF1 RORB RORC RREB1 RUNX1 RUNX2 RUNX3 SCRT1 SCRT2 SHOX SIX1 SIX2 SMAD3 SMAD5 SNAI1 SNAI2 SNAI3 SOHLH2 SOX10 SOX12 SOX13 SOX14 SOX15 SOX18 SOX2 SOX21 SOX4 SOX8 SOX9 SP1 SP2 SP3 SP4 SP8 SP9 SPDEF SPI1 SPIB SPIC SRF SRY STAT1 STAT3 TBP TBR1 TBX1 TBX15 TBX18 TBX19 TBX2 TBX20 TBX21 TBX3 TBX4 TBX5 TBX6 TBXT TCF3 TCF4 TCF7 TCF7L1 TCF7L2 TCFL5 TEAD1 TEAD2 TEAD3 TEAD4 TEF TFAP2E TFCP2 TFDP1 TFE3 TFEB TFEC TGIF1 TGIF2 TGIF2LX TGIF2LY THAP1 THAP11 TLX2 TP53 TP63 TP73 TWIST1 UNCX USF1 USF2 VAX1 VAX2 VDR VEZF1 VSX1 VSX2 XBP1 YY1 YY2 ZBTB12 ZBTB14 ZBTB18 ZBTB26 ZBTB32 ZBTB33 ZBTB6 ZBTB7A ZBTB7B ZBTB7C ZEB1 ZFP42 ZFP57 ZIC1 ZIC3 ZIC4 ZIC5 ZKSCAN1 ZKSCAN5 ZNF143 ZNF148 ZNF24 ZNF263 ZNF274 ZNF282 ZNF317 ZNF341 ZNF354C ZNF382 ZNF384 ZNF410 ZNF449 ZNF652 ZNF740 ZSCAN29
